Gene lists read by software from the paper's tables and supplementary files (Rummagene). Names were converted to human gene symbols, whatever the organism studied; row order is not kept.

Genes (142): TGFBR2, CRK, VEGFD, PIK3R1, PDGFA, AXIN2, RHOA, SMURF1, FGFR2, SMAD7, FN1, EP300, NRAS, MET, MMP2, LAMA3, RALA, RAF1, MSH2, SLC2A1, TCF7, RAC1, EGLN3, TGFB1, STAT1, CTNNB1, PIAS1, XIAP, FGF4, FGF13, E2F2, LTBP1, RASSF5, CASP8, COL4A4, ITGA6, JAK1, RUNX1T1, PTEN, CUL2, MAPK3, E2F5, GRB2, BCR, RARB, E2F1, DVL1, CRKL, PPP2CB, TPM3, STAT3, VEGFA, RPS6KB1, MAPK9, RALBP1, CHUK, FASLG, FLT3, FOXO1, CDKN1A, EPAS1, PIK3R3, PIAS3, MITF, HHIP, ITGA3, WNT7A, WNT3A, CCNE1, CBL, MAPK1, ACVR1C, PDGFRA, TCF7L2, BMPR2, HSP90B1, LAMC1, FGF2, BCL2, FGF14, MAPK10, FADD, ITGAV, CCDC6, THBS1, ARNT, E2F3, APC, TCF7L1, KRAS, RB1, ACVR1, FZD1, TGFBR1, SMAD5, FGF7, FZD7, BRCA2, IGF1, COL4A1, TFDP1, ACVR2B, CCND1, HIF1A, ETS1, ACVR2A, CDC42, APPL1, RET, MAP2K1, IKBKB, VHL, FGFR1, FZD10, RUNX1, AKT3, IGF1R, ITGA2, TRAF6, FGF1, ROCK1, GDF5, LAMC2, CDK6, PTCH1, CXCL8, STK4, PITX2, WNT11, EGLN2, EGLN1, CYCS, PRKCA, FGF9, JUN, SMAD2, SMAD4, FAS, CTBP2, SMAD3, ZFYVE16, FZD4
Column: MI2016-1246129.nxml--Target_gene
Caption: syndrome were predicted to modulate 103 target genes based on experimental validation according miRSystem (**Table 3**)  The target genes that are predicted to be modulated by the dysregulated miRNAs in our patients with sarcoidosis according to miRSystemHealthy control versus LSACVR1ACVR1CACVR2AACVR2BAKT3APCAPPL1ARNTAXIN2BCL2BCRBMPR2BRCA2CASP8CBLCCDC6CCND1CCNE1CDC42CDK6CDKN1ACOL4A1COL4A4CRKCRKLCTBP2CTNNB1CUL2CYCSDVL1E2F1E2F2E2F3E2F5EGLN1EGLN2EGLN3EP300EPAS1ETS1FADDFASFASLGFGF1FGF13FGF14FGF2FGF4FGF7FGF9FGFR1FGFR2FIGFFLT3FN1FOXO1FZD1FZD10FZD4FZD7GDF5GRB2HHIPHIF1AHSP90B1CHUKIGF1IGF1RIKBKBIL8ITGA2ITGA3ITGA6ITGAVJAK1JUNKRASLAMA3LAMC1LAMC2LTBP1MAP2K1MAPK1MAPK10MAPK3MAPK9METMITFMMP2MSH2NRASPDGFAPDGFRAPIAS1PIAS3PIK3R1PIK3R3PITX2PPP2CBPRKCAPTENPTCH1RAC1RAF1RALARALBP1RARBRASSF5RB1RETRHOAROCK1RPS6KB1RUNX1RUNX1T1SLC2A1SMAD2SMAD3SMAD4SMAD5SMAD7SMURF1STAT1STAT3STK4TCF7TCF7L1TCF7L2TFDP1TGFB1TGFBR1TGFBR2THBS1TPM3TRAF6VEGFAVHLWNT11WNT3AWNT7AXIAPZFYVE16

Paper: PMC5165170
